Source: Rummagene, which extracts columns of genes from supplementary tables. Genes are given as human symbols even where the study used another organism, and not in the table's order.

Genes (8): IL10, IL2, IL4, IL22, CXCL10, IL6, IL17A, IL15
Column: microorganisms-11-00801.nxml--Analyte
Caption: IL-6, IL-8, and MIP-1α, whose levels significantly decreased, after treatment in the probiotic group (**Table 5**)  Serum cytokines levels (pg mL−1) in the two groups of volunteers (placebo and probiotic) before and after the supplementationG-CSFIFN-γIL-1βIL-2IL-4IL-6IL-8IL-10IL-15IL-17AMIP-1α

Genes (6): IL6, IL10, IL4, IL2, IL15, IL17A
Column: microorganisms-11-00801.nxml--Unnamed_0

Paper: PMC10053431
